Gene lists read by software from the paper's tables and supplementary files (Rummagene). Names were converted to human gene symbols, whatever the organism studied; row order is not kept.

Genes (5): HLA-DQB1, IER3, MT1F, MYOM2, RPS10
Column: JCMM-27-1465-s001.docx-1-HLA-DQB1
Caption: The gestational age was 24–25 weeks. Clinical and virological parameters are described in Table **S1**  TABLE S1 Clinical and virological parameters. TABLE S2 Primer sequences. FIGURE S1 DEGs in monocyte subclusters 1, 3, 4, 6 and 8 and functional enrichment analyses. (A) Volcano plot showing the differentially expressed genes in cluster 1 between HBV‐infected pregnant women and healthy pregnant women. (B) GO enrichment analysis of DEGs in cluster 1 between CASE and CON. (C) Volcano plot showing DEGs in cluster 3. (D) GO enrichment analysis of DEGs in cluster 3. (E) Volcano plot showing DEGs in cluster 4. (F) GO enrichment analysis of DEGs in cluster 4. (G) Volcano plot showing DEGs in cluster 6. (H) GO enrichment analysis of DEGs in cluster 6. (I) Volcano plot showing DEGs in cluster 8. (J) GO enrichment analysis of DEGs in cluster 8  Click here for additional data file

Paper: PMC10243157
